Source: Rummagene, which extracts columns of genes from supplementary tables. Genes are given as human symbols even where the study used another organism, and not in the table's order.

Genes (9): ABO, ACE2, DPP9, ELF5, FOXP4, MUC5B, SFTPD, SLC6A20, TLR7
Column: 41576_2022_Article_478.nxml--Genes_in_linkage_disequilibrium
Caption: discuss the current findings primarily from the largest genetic studies for SARS-CoV-2 infection and COVID-**1**  Genetic loci associated with SARS-CoV-2 infection susceptibility and COVID-19 severity, including the putative causal genesMUC1SLC6A20LZTFL1NXPE3HLA-G, HLA-DRB1, HLA-DQA1FOXP4ABOSFTPDMUC5BELF5OAS1FBRLS1DPP9TYK2IFNAR2TLR7ACE2

Genes (15): ABO, ACE2, DPP9, ELF5, FOXP4, IFNAR2, LZTFL1, MUC1, MUC5B, NXPE3, OAS1, SFTPD, SLC6A20, TLR7, TYK2
Column: 41576_2022_Article_478.nxml--Suspected_causal_genes

Paper: PMC9060414
